Paper: PMC7157724
Gene lists read by software from the paper's tables and supplementary files (Rummagene). Names were converted to human gene symbols, whatever the organism studied; row order is not kept.

Column: vaccines-08-00128.nxml--Adjuvant_Targets
Caption: targets can be used as a powerful tool for adjuvant discovery and evaluation [76]. **Table 2**  Adjuvant targets, their cellular distribution, and agonistsTLR1TLR2TLR3TLR4TLR5TLR6TLR7TLR8TLR9STINGNLR (e.g., NLRP3, NOD1, NOD2)
Genes (10): STING1, TLR9, TLR6, TLR5, TLR4, TLR3, TLR7, TLR8, TLR1, TLR2
